Gene lists read by software from the paper's tables and supplementary files (Rummagene). Names were converted to human gene symbols, whatever the organism studied; row order is not kept.

Genes (41): KLRK1 KLF2 IFNG FAS TBX21 TNF LEF1 IL2RB TCF7 IL7R GNLY FASLG SELL CD27 GFI1 NCAM1 IL2 BCL2 BACH2 CXCR3 IL2RG IL2RA PRDM1 PRF1 CCR5 CD4 GZMA CCR7 TNFSF10 CD8A GZMB FOXO1 CD28 CTNNB1 EOMES ID3 B3GAT1 IL15RA KLRG1 BCL6 ID2
Column: pone.0128151.s001.xlsx-Fig_3-Normalized_mRNA_counts_from_NanoString_array_of_T_cells_at_day_29_of_co-culture
Caption: of 3 donors expanded in 3 independent experiments. Expansion data can be found in **S1 Dataset**  Raw data as Excel spreadsheet.(Fig 2 tab) Cell counts at designated times as measured by trypan blue exclusion. (Fig 3 tab) Normalized mRNA counts from NanoString array of T cells at day 29 of co-culture (top), surface phenotype of CAR+ T cells (middle), and multiparameter memory phenotype of T cells (bottom). (Fig 4 tab) MFI of IFNγ staining of CAR+ T cells following 6 hour co-culture with target cells. (Fig 5 tab) 4-hour chromium release assay of T cells co-cultured with target cells. (Fig 6 tab) BLI flux kinetics of Kasumi2-ffLuc-mKate cells following challenge with CAR+ T cells (top) and days of mouse euthanasia (bottom).(XLSX)  Click here for additional data file

Paper: PMC4451012
